Paper: PMC12380757
Gene lists read by software from the paper's tables and supplementary files (Rummagene). Names were converted to human gene symbols, whatever the organism studied; row order is not kept.

Column: Data_Sheet_1.xlsx-Table_S2-Unnamed_5
Genes (19): NFRKB ARHGEF28 NT5DC1 ZMAT4 FAM181B RASSF2 PRKG1 GJD2 NELL2 ALDH3B2 PRSS56 KCTD1 RP1L1 PDE11A SLC5A1 VIPR2 NID1 LAMA2 ADAMTSL2
